Paper: PMC11668417
Gene lists read by software from the paper's tables and supplementary files (Rummagene). Names were converted to human gene symbols, whatever the organism studied; row order is not kept.

Column: JFMPC-13-5407.nxml-Table_1-Affected_Gene_s
Genes (7): DLX3, GJB2, GJB6, HOXC13, KRT74, KRT85, RIPK4
